Paper: PMC4780809
Source: Rummagene, which extracts columns of genes from supplementary tables. Genes are given as human symbols even where the study used another organism, and not in the table's order.

Column: pgen.1005869.s007.xlsx-Sheet1-Unnamed_2
Caption: differences in early embryo transcript abundance for 211 candidate DNA damage response genes (see **S1 Table**)  List of the 211 DNA damage response candidate genes.(XLSX)  Click here for additional data file
Genes (118): ACTR5 APEX1 APLF APTX ATM ATR BLM CCNC CDC45 CDK19 CDT1 CHAF1A CHEK1 CHEK2 CNOT1 CNOT2 COPS3 COPS4 COPS5 COPS6 COPS8 DDB1 DDX1 DDX11 DDX6 DMAP1 ERCC1 ERCC2 ERCC3 ERCC4 EXO1 FANCD2 FANCI FANCL FANCM FEN1 FOXN2 GEN1 GPS1 GTF2H1 GTF2H3 GTF2H5 KANSL2 KANSL3 KMT5A LIG1 MCM3 MCM7 MCRS1 MED17 MED4 MEN1 MIOS MLH1 MMS19 MRE11 MSH2 MSH6 MUS81 NBN NSMCE1 NSMCE2 NTHL1 NUDT18 OGG1 PCNA PIF1 PKMYT1 PMS2 POLD1 POLE POLE2 POLH POLI POLQ POLR2A POLR2E POLR2F POLR2H POLR2I RAD1 RAD17 RAD50 RAD51C RBBP4 RBM17 RECQL5 REV1 REV3L RFC1 RPA1 RPLP0 RPS3 RUVBL1 RUVBL2 SF3B3 SKP1 SLX1B SMC3 SMC5 SMC6 SPO11 SPRTN SUPT5H TDG TDP1 TIMELESS TIPIN TOP3A TOPBP1 TOPORS TPT1 UBE2I XPA XPC XRCC3 XRCC5 XRCC6
